Paper: PMC13726615 (part 3 of 3)
Gene lists read by software from the paper's tables and supplementary files (Rummagene). Names were converted to human gene symbols, whatever the organism studied; row order is not kept.

Column: Supplemental_Table_S2.xlsx-Supplemental_Table_S2-Gene_Symbol_2
Genes (2034): AATF, ABCA3, ABCE1, ABCF1, ABCF2, ABCF3, ABI1, ACACA, ACADVL, ACIN1, ACLY, ACOT9, ACTA2, ACTB, ACTL6A, ACTL6B, ACTN1, ACTN4, ACTR10, ACTR1A, ACTR1B, ACTR2, ACTR3, ADAR, ADARB1, ADD1, ADD3, ADGRA3, ADGRE5, ADNP, ADRM1, AFF1, AFF4, AFG2A, AFG2B, AGO2, AHNAK, AHNAK2, AIMP1, AIMP2, AIP, AJUBA, AK2, AKAP8, ALDOA, ALDOC, ALYREF, ANAPC1, ANAPC10, ANAPC16, ANAPC2, ANAPC4, ANAPC5, ANAPC7, ANKEF1, ANKFY1, ANKHD1, ANKRD17, ANKRD28, ANKZF1, ANLN, ANP32A, ANP32B, ANP32E, ANXA1, ANXA2, AP1B1, AP1G1, AP2A1, AP2A2, AP2B1, AP2M1, AP2S1, AP3B1, AP3D1, AP3M1, AP3M2, AP3S1, APEX1, API5, APOBEC3A, AQR, ARCN1, ARF4, ARF6, ARFGAP1, ARFGAP2, ARFGEF2, ARGLU1, ARHGAP17, ARHGAP5, ARHGEF2, ARHGEF7, ARID1A, ARID2, ARL1, ARL6IP4, ARPC2, ARPC3, ARPC4, ASCC1, ASCC2, ASCC3, ASH2L, ATF1, ATL2, ATL3, ATP5F1A, ATP5F1B, ATP6V1G1, ATRX, ATXN10, ATXN2, ATXN2L, AURKA, AVEN, AZGP1, B2M, B4GALT1, B4GALT5, BABAM2, BAG1, BAG2, BAG3, BAG6, BAIAP2, BAIAP2L1, BANF1, BASP1, BAZ1A, BBX, BCAS2, BCCIP, BCL7C, BCLAF1, BICD2, BLMH, BLOC1S2, BMS1, BOD1L1, BOP1, BPTF, BRAT1, BRD2, BRD4, BRD7, BRD8, BRD9, BRIX1, BSG, BTAF1, BTF3, BUB3, BUD23, BYSL, BZW1, BZW2, C11orf98, C12orf57, C19orf53, C1QBP, C1orf167, C1orf35, C8orf33, CACYBP, CAD, CALD1, CALM1, CALR, CALU, CAMK2D, CAND1, CANX, CAP1, CAPG, CAPN1, CAPNS1, CAPRIN1, CAPZA1, CAPZA2, CAPZB, CAST, CAT, CAVIN1, CBX1, CBX3, CC2D1A, CCAR1, CCAR2, CCDC106, CCDC137, CCDC22, CCDC86, CCNB1, CCNK, CCNT1, CCT2, CCT3, CCT4, CCT5, CCT6A, CCT7, CCT8, CCZ1, CD2AP, CD2BP2, CDC123, CDC16, CDC23, CDC26, CDC27, CDC37, CDC40, CDC42, CDC42BPA, CDC42BPB, CDC5L, CDC73, CDK1, CDK11B, CDK12, CDK13, CDK14, CDK2, CDK2AP1, CDK5RAP2, CDK7, CDK8, CDK9, CDKN2A, CDKN2AIP, CDSN, CEBPZ, CELF1, CEP55, CEP68, CETN2, CFAP20, CFAP65, CFL1, CGGBP1, CHAMP1, CHD1L, CHD3, CHD4, CHD5, CHD6, CHD8, CHD9, CHEK1, CHERP, CHLSN, CHMP2A, CHTF18, CHTOP, CIRBP, CIT, CKAP5, CLASP2, CLCF1, CLINT1, CLK4, CLNS1A, CLTA, CLTB, CLTC, CLTCL1, CLU, CLUH, CMAS, CMBL, CMSS1, CNN2, CNN3, CNOT1, CNOT10, CNOT11, CNOT12, CNOT2, CNOT3, CNOT7, CNOT9, CNP, COASY, COLGALT1, COMMD1, COMMD2, COMMD3, COMMD4, COMMD8, COMMD9, COPA, COPB1, COPB2, COPE, COPG1, COPG2, COPRS, COPS2, COPZ1, CORIN, CPA4, CPS1, CPSF1, CPSF2, CPSF3, CPSF6, CPSF7, CREBBP, CRIP2, CRNKL1, CSDE1, CSE1L, CSNK1A1, CSNK2A1, CSNK2B, CSRP1, CSTF1, CSTF2, CSTF2T, CSTF3, CTBP1, CTBP2, CTCF, CTNNA1, CTNNA2, CTNNB1, CTNNBL1, CTNND1, CTR9, CTTN, CTTNBP2NL, CUL1, CUL2, CUL3, CUL4A, CUL4B, CUL9, CUX1, CWC15, CWC22, CWC27, CXXC1, CYCS, CYFIP1, CYP21A2, DAP3, DARS1, DBN1, DCAF1, DCP1A, DCTN1, DCTN2, DDB1, DDB2, DDX1, DDX10, DDX17, DDX18, DDX19A, DDX20, DDX21, DDX23, DDX24, DDX27, DDX31, DDX39A, DDX39B, DDX3X, DDX41, DDX42, DDX46, DDX47, DDX5, DDX50, DDX51, DDX52, DDX54, DDX55, DDX56, DDX6, DDX60, DEK, DENND5A, DHX15, DHX16, DHX29, DHX30, DHX36, DHX37, DHX38, DHX40, DHX57, DHX8, DHX9, DIAPH1, DIAPH2, DIAPH3, DIDO1, DIMT1, DIS3, DKC1, DLGAP5, DMAP1, DMXL1, DNAAF10, DNAAF5, DNAJA1, DNAJA2, DNAJB1, DNAJB11, DNAJC21, DNAJC8, DNAJC9, DNM1, DNM1L, DNM2, DNMT1, DOCK7, DPF2, DPY30, DR1, DRAP1, DRG1, DSCC1, DST, DUSP12, DYNC1H1, DYNC1I2, DYNC1LI1, DYNC1LI2, DYNC2H1, DYNLL1, DYNLRB1, DYNLRB2, DYNLT1, E2F6, E2F7, EBF4, EBNA1BP2, ECM1, ECT2, EDC3, EDC4, EEF1A1, EEF1A2, EEF1B2, EEF1D, EEF1G, EEF2, EFTUD2, EHBP1L1, EHD1, EHD2, EHD4, EIF1, EIF2A, EIF2AK2, EIF2B1, EIF2B2, EIF2B3, EIF2B4, EIF2B5, EIF2D, EIF2S1, EIF2S2, EIF2S3, EIF3A, EIF3B, EIF3C, EIF3D, EIF3E, EIF3F, EIF3G, EIF3H, EIF3I, EIF3J, EIF3K, EIF3L, EIF3M, EIF4A1, EIF4A2, EIF4A3, EIF4B, EIF4E, EIF4E2, EIF4G1, EIF4G2, EIF4G3, EIF4H, EIF5, EIF5A, EIF5B, EIF6, ELAC2, ELAVL1, ELMO1, ELOB, ELOC, ELP1, ELP2, ELP3, EME1, EMG1, EMSY, ENO1, EP300, EP400, EPAS1, EPB41L2, EPRS1, EPS15L1, ERC1, ERC2, ERCC3, ERCC5, ERGIC1, ERGIC2, ERH, ESRP2, ESYT1, ETF1, EWSR1, EXOC1, EXOC2, EXOC3, EXOC4, EXOC5, EXOC6B, EXOC7, EXOC8, EXOSC1, EXOSC10, EXOSC2, EXOSC3, EXOSC4, EXOSC5, EXOSC6, EXOSC7, EXOSC8, EXOSC9, EZR, F10, FABP5, FAM120A, FAM50A, FAM91A1, FANCD2, FANCI, FARP1, FARSA, FARSB, FASN, FAU, FBL, FBXL18, FBXL6, FBXO7, FEN1, FERMT2, FHL2, FIBP, FIP1L1, FIS1, FKBP10, FKBP15, FLNA, FLNB, FLNC, FOXK1, FOXP1, FOXP4, FOXRED1, FRG1, FRMD4A, FRYL, FTSJ3, FUBP1, FUBP3, FUS, FXR1, G3BP1, G3BP2, GALNT2, GANAB, GAPDH, GAPDHS, GAR1, GARS1, GATAD2A, GATAD2B, GCC2, GCN1, GEMIN2, GEMIN4, GEMIN5, GEMIN6, GEMIN7, GEMIN8, GET3, GFAP, GID8, GIGYF2, GIPC1, GLRX3, GLYR1, GMPPA, GMPS, GNAT3, GNL2, GNL3, GNL3L, GOLGA1, GOLGA2, GOLGA3, GOLGA4, GOLGB1, GOLPH3, GOLPH3L, GORASP2, GPATCH4, GPD2, GPKOW, GPN1, GRTP1, GRWD1, GSK3B, GSN, GSPT1, GTF2E1, GTF2E2, GTF2H1, GTF2H2, GTF2H3, GTF2I, GTF3C1, GTF3C2, GTF3C3, GTF3C4, GTF3C5, GTPBP1, GTPBP4, H1-1, H1-10, H1-2, H1-3, H1-4, H1-5, H2AC17, H2AC20, H2AC21, H2AC8, H2AX, H2AZ1, H2BC11, H2BC12, H3C12, H4C16, HBA2, HBD, HBS1L, HCFC1, HDAC1, HDAC2, HDAC3, HDGF, HDLBP, HDX, HEATR1, HELLS, HERC2, HERC5, HEXIM1, HFM1, HGS, HIRIP3, HMG20A, HMGA1, HMGB1, HMGB2, HMGN5, HMGXB4, HMMR, HNRNPA0, HNRNPA1, HNRNPA2B1, HNRNPA3, HNRNPAB, HNRNPC, HNRNPCL1, HNRNPD, HNRNPDL, HNRNPF, HNRNPH1, HNRNPH2, HNRNPH3, HNRNPK, HNRNPL, HNRNPLL, HNRNPM, HNRNPR, HNRNPU, HNRNPUL1, HNRNPUL2, HOMER3, HP1BP3, HSBP1, HSF1, HSP90AA1, HSP90AB1, HSP90B1, HSPA1A, HSPA1L, HSPA4, HSPA4L, HSPA5, HSPA8, HSPA9, HSPB1, HSPD1, HSPE1, HSPH1, HTATIP2, HTATSF1, HTRA1, HUS1, HUWE1, HYOU1, IARS1, IFI16, IFRD2, IGBP1, IGF2BP1, IGF2BP3, IGHMBP2, IK, IKBKG, ILF2, ILF3, ILK, IMPDH2, INIP, INO80E, INPPL1, INTS1, INTS10, INTS11, INTS12, INTS13, INTS14, INTS2, INTS3, INTS4, INTS5, INTS6, INTS7, INTS9, IPO4, IPO5, IPO7, IQGAP1, IQGAP2, IQGAP3, IRAG2, IRF2BP1, IRF2BP2, IRF2BPL, ISG20L2, ISY1, ITSN1, IVNS1ABP, KARS1, KAT5, KBTBD4, KDELR1, KDM1A, KDM3B, KDM5A, KHDC4, KHDRBS1, KHDRBS3, KHSRP, KIAA1217, KIF11, KIF18A, KIF1C, KIF21A, KIF22, KIF23, KIF2A, KIF2C, KIF4A, KIF5B, KIF5C, KIFC1, KLF5, KLHL21, KMT2D, KNSTRN, KPLCE, KPNA2, KPNA3, KPNA4, KPNA6, KPNB1, KRI1, KRR1, KTI12, KTN1, L3MBTL2, LAMA4, LAMA5, LAMC1, LAMP2, LANCL1, LARP1, LARP1B, LARP4, LARP4B, LARP7, LARS1, LAS1L, LASP1, LDHA, LDHB, LEO1, LGALS1, LGALS3BP, LIG1, LIG3, LIG4, LIMA1, LIMCH1, LIN54, LIN7C, LIN9, LLPH, LMAN1, LMAN2, LMAN2L, LMNA, LONP1, LPP, LRPPRC, LRRC41, LRRC47, LRRFIP1, LRWD1, LSM1, LSM10, LSM11, LSM12, LSM14A, LSM2, LSM4, LSM5, LSM7, LSM8, LTN1, LTV1, LUC7L, LUC7L2, LUC7L3, LYAR, LYZ, MACF1, MACROH2A1, MAD1L1, MAGED2, MAGOH, MAP1B, MAP1LC3B, MAP1S, MAP2K3, MAP3K7, MAP4, MAP7, MAP7D1, MAPK1, MAPRE1, MARF1, MARS1, MAST4, MAT2A, MATR3, MAX, MBD2, MBD3, MBD4, MBNL1, MBNL2, MCFD2, MCM3, MCM5, MCM6, MCM7, MDC1, MDN1, MED1, MED10, MED12, MED14, MED15, MED16, MED17, MED18, MED19, MED20, MED22, MED23, MED24, MED25, MED27, MED28, MED30, MED4, MED6, MED7, MED8, MED9, MEF2A, MEF2D, MEIS1, MELK, MEN1, MEPCE, METAP2, METTL13, MFAP1, MGA, MIDEAS, MKI67, MKLN1, MLH1, MLKL, MLLT1, MLST8, MMP17, MNAT1, MOB1B, MORC3, MORF4L1, MORF4L2, MOV10, MPG, MPHOSPH10, MPHOSPH6, MPHOSPH8, MRE11, MRFAP1, MRGBP, MRM3, MRPL11, MRPL12, MRPL28, MRPS22, MRPS27, MRPS34, MRPS35, MRRF, MRTFA, MRTO4, MSH2, MSH3, MSH6, MSI2, MSL1, MSN, MTA1, MTA2, MTHFD1, MTHFD2, MTMR1, MTOR, MTREX, MUCL1, MUS81, MVP, MYBBP1A, MYCBP, MYH9, MYL12B, MYL6, MYL6B, MYO1C, MZT2B, NAA50, NABP2, NACA, NACC1, NAMPT, NAP1L1, NAP1L4, NAT10, NBEAL1, NBN, NCAPD2, NCAPD3, NCAPG, NCAPG2, NCAPH, NCAPH2, NCBP1, NCBP2, NCBP3, NCCRP1, NCKAP1, NCOR1, NCOR2, NDEL1, NDUFV3, NEDD1, NEFL, NEK7, NELFA, NELFB, NELFCD, NELFE, NF1, NFATC2IP, NFIA, NFIB, NFIC, NHP2, NHSL3, NIBAN2, NIFK, NIP7, NIPBL, NKRF, NLE1, NMD3, NME1, NOB1, NOC2L, NOC3L, NOC4L, NOL10, NOL6, NOL9, NOLC1, NONO, NOP14, NOP16, NOP2, NOP53, NOP56, NOP58, NOP9, NOSIP, NPLOC4, NPM1, NPM3, NR2F1, NRAS, NSF, NSL1, NSMCE3, NSRP1, NSUN2, NSUN5, NTPCR, NUBP2, NUCB1, NUCB2, NUCLEOLIN, NUDC, NUDT16L1, NUDT21, NUF2, NUFIP2, NUMA1, NUP107, NUP133, NUP155, NUP160, NUP214, NUP37, NUP43, NUP58, NUP62, NUP85, NUP88, NUP93, NUP98, NUSAP1, NXF1, OASL, OBI1, OGT, ORC2, ORC3, ORC4, ORC5, ORC6, OSBPL11, OSBPL9, OTUD4, OTUD6B, OXSR1, P4HB, PABPC1, PABPC4, PABPN1, PACS1, PACSIN2, PAF1, PAFAH1B1, PAH, PAICS, PAIP2, PAK1IP1, PAK2, PALLD, PALS1, PARP1, PARP2, PARVA, PARVB, PATL1, PAWR, PAXBP1, PAXX, PBRM1, PBX1, PCBP1, PCBP2, PCBP3, PCGF6, PCNA, PCNP, PCYT1A, PDAP1, PDCD10, PDCD11, PDCD4, PDCD6, PDCD6IP, PDCD7, PDIA3, PDIA6, PDLIM5, PDLIM7, PDS5A, PDS5B, PDZD11, PEG10, PELO, PELP1, PES1, PFDN5, PFDN6, PFKFB3, PFKL, PFKM, PFKP, PGK1, PHAX, PHC3, PHF10, PHF23, PHF3, PHF5A, PHF6, PHGDH, PHLDB1, PHOX2B, PI4KA, PIAS4, PICALM, PIGZ, PIH1D1, PIK3C3, PIP, PIP5K1B, PKM, PKN2, PLA2G4A, PLCB3, PLCD3, PLEC, PLEKHA5, PLOD2, PLRG1, PML, PMS1, PMS2, PNMA2, PNN, PNO1, PNPT1, POLA2, POLD1, POLD3, POLDIP3, POLE, POLE2, POLE3, POLR1A, POLR1C, POLR1E, POLR1G, POLR2A, POLR2B, POLR2D, POLR2E, POLR2F, POLR2G, POLR2H, POLR2K, POLR2L, POLR3A, POLR3B, POLR3C, POLR3E, POLR3G, POP1, POP4, POP7, POU2F2, PPAN, PPIA, PPIB, PPIE, PPIG, PPIH, PPIL1, PPIL2, PPIL3, PPIL4, PPL, PPM1B, PPP1CA, PPP1CB, PPP1CC, PPP1R10, PPP2CA, PPP2CB, PPP2R1A, PPP2R1B, PPP3CB, PPP4R3A, PPP4R3B, PPP6C, PPP6R3, PRC1, PRDX1, PRDX2, PRDX4, PRIM1, PRIM2, PRKACA, PRKAR2A, PRKDC, PRKRA, PRMT1, PRMT5, PROSER1, PRP4K, PRPF19, PRPF3, PRPF31, PRPF38A, PRPF38B, PRPF4, PRPF40A, PRPF6, PRPF8, PRPS1, PRPS1L1, PRPS2, PRR3, PRRC1, PRRC2A, PRRC2B, PRRC2C, PRUNE2, PSIP1, PSMA4, PSMA5, PSMA6, PSMA7, PSMB3, PSMC1, PSMC2, PSMC3, PSMC4, PSMC5, PSMC6, PSMD1, PSMD11, PSMD12, PSMD13, PSMD14, PSMD2, PSMD3, PSMD4, PSMD5, PSMD6, PSMD7, PSMD8, PSME1, PSME3, PSME4, PSPC1, PTBP1, PTBP2, PTBP3, PTGES2, PTK2, PTP4A2, PTPRC, PUF60, PUM1, PUM3, PURA, PURB, PWP1, PWP2, QARS1, QKI, QRFPR, QSER1, QSOX2, RAB11A, RAB13, RAB14, RAB1A, RAB1B, RAB2A, RAB5A, RAB7A, RACGAP1, RACK1, RAD21, RAD23A, RAD23B, RAD50, RAE1, RAI14, RALY, RAN, RANBP2, RANBP9, RANGAP1, RAPGEF2, RARS1, RAVER1, RBBP4, RBBP5, RBBP6, RBBP7, RBFOX2, RBFOX3, RBM10, RBM12, RBM17, RBM19, RBM22, RBM25, RBM26, RBM27, RBM28, RBM3, RBM33, RBM34, RBM39, RBM4, RBM42, RBM45, RBM4B, RBM5, RBM6, RBM8A, RBMS1, RBMX, RBMXL1, RCC1, RCC2, RCL1, RCN1, RCN2, RCOR1, RCOR3, RDX, RECQL, REEP5, REPIN1, RER1, RERE, REXO4, RFC1, RFC2, RFC3, RFC4, RFC5, RFX5, RFXANK, RICTOR, RIF1, RIMS2, RING1, RIOK1, RIOK2, RIOX1, RIOX2, RNF123, RNF2, RNF20, RNF213, RNF40, RNGTT, RNPC3, RNPS1, RO60, ROCK2, RPA1, RPA2, RPA3, RPAP3, RPF2, RPL10, RPL10A, RPL11, RPL12, RPL13, RPL13A, RPL14, RPL15, RPL17, RPL18, RPL18A, RPL19, RPL21, RPL22, RPL22L1, RPL23, RPL23A, RPL24, RPL26, RPL26L1, RPL27, RPL27A, RPL28, RPL29, RPL3, RPL30, RPL31, RPL32, RPL34, RPL35, RPL35A, RPL36, RPL36A, RPL36AL, RPL37, RPL37A, RPL38, RPL39, RPL4, RPL5, RPL6, RPL7, RPL7A, RPL7L1, RPL8, RPLP0, RPLP1, RPLP2, RPP25, RPP25L, RPP30, RPP38, RPP40, RPRD1A, RPRD1B, RPRD2, RPS10, RPS11, RPS12, RPS13, RPS14, RPS15, RPS15A, RPS16, RPS17, RPS18, RPS19, RPS2, RPS20, RPS21, RPS23, RPS24, RPS25, RPS26, RPS27, RPS27A, RPS27L, RPS28, RPS29, RPS3, RPS3A, RPS4X, RPS5, RPS6, RPS6KA4, RPS7, RPS8, RPS9, RPSA, RRM1, RRP1, RRP12, RRP15, RRP1B, RRP7A, RRP8, RRS1, RSBN1L, RSL1D1, RSL24D1, RSRC2, RSU1, RTCA, RTCB, RTF1, RTF2, RTN3, RTN4, RTRAF, RUVBL1, RUVBL2, RXRA, RXRB, S100A16, S100A2, S100A4, S100A6, SAAL1, SACK1G, SAFB, SAFB2, SAMD4B, SAP18, SAP30BP, SARNP, SART1, SART3, SBDS, SBF1, SBSN, SCAF1, SCAF4, SCAF8, SCRIB, SCYL1, SCYL2, SDAD1, SDF4, SDHA, SEC13, SEC22B, SEC23A, SEC23B, SEC24C, SEC31A, SEH1L, SEMA3C, SEPTIN11, SEPTIN2, SEPTIN6, SEPTIN7, SEPTIN9, SERBP1, SERPINH1, SET, SETD1A, SETD2, SETSIP, SETX, SF1, SF3A1, SF3A2, SF3A3, SF3B1, SF3B2, SF3B3, SF3B4, SF3B5, SF3B6, SFPQ, SGF29, SH3BP4, SHCBP1, SHOC2, SHROOM3, SIN3A, SKA1, SKA3, SKIC2, SKIC8, SKP1, SLAIN2, SLC16A3, SLC2A1, SLC30A6, SLC35B2, SLC3A2, SLC4A1AP, SLC7A5, SLFN13, SLFN5, SLTM, SLU7, SLX9, SMAD4, SMAD9, SMARCA2, SMARCA4, SMARCA5, SMARCB1, SMARCC1, SMARCC2, SMARCD1, SMARCD2, SMARCD3, SMARCE1, SMC1A, SMC2, SMC3, SMC4, SMC6, SMCHD1, SMN2, SMNDC1, SMU1, SNAP91, SND1, SNRNP200, SNRNP35, SNRNP40, SNRNP70, SNRPA, SNRPA1, SNRPB, SNRPB2, SNRPC, SNRPD1, SNRPD2, SNRPD3, SNRPE, SNRPF, SNRPG, SNTB2, SNU13, SNW1, SNX1, SNX12, SNX27, SNX3, SNX9, SOX10, SP1, SPATS2, SPATS2L, SPC25, SPDL1, SPG11, SPIN1, SPIN2B, SPINDOC, SPOUT1, SPTAN1, SPTB, SPTBN1, SPTBN2, SPTY2D1, SQSTM1, SRBD1, SRCAP, SREK1, SRP14, SRP19, SRP54, SRP68, SRP72, SRP9, SRPK1, SRPK2, SRRM1, SRRM2, SRRT, SRSF1, SRSF10, SRSF11, SRSF2, SRSF3, SRSF4, SRSF5, SRSF6, SRSF7, SRSF9, SSB, SSBP1, SSRP1, STAG2, STAM, STAU1, STAU2, STK25, STK26, STK3, STK38, STK38L, STK40, STRAP, STRBP, STXBP1, SUB1, SUGP1, SUGT1, SUMO1, SUPT16H, SUPT5H, SUPT6H, SURF6, SYMPK, SYNCRIP, TAB1, TAB2, TAB3, TADA2B, TADA3, TAF12, TAF15, TAF4, TAF5, TAF5L, TAF6, TAF6L, TAF8, TAF9, TAGLN, TAGLN2, TANC1, TARBP1, TARDBP, TBL1X, TBL1XR1, TBL3, TBP, TBR1, TCERG1, TCF25, TCOF1, TCP1, TELO2, TENT4B, TERF2, TERF2IP, TET2, TET3, TEX10, TFAP2A, TFAP4, TFB1M, TFCP2, TFDP1, TFIP11, TFRC, TGFBI, THAP11, THAP12, THBS1, THOC1, THOC2, THOC3, THOC5, THOC6, THRAP3, THUMPD1, TIA1, TIAL1, TIMM8A, TJP1, TJP2, TK1, TKT, TLK1, TLN1, TM9SF3, TM9SF4, TMED10, TMED2, TMED4, TMED7, TMED9, TMOD1, TMOD3, TMPO, TNNC2, TNPO1, TNPO2, TNPO3, TNS4, TOE1, TOMM34, TONSL, TOP1, TOP2A, TOP2B, TOP3B, TP53BP1, TPD52, TPD52L2, TPI1, TPM2, TPM3, TPM4, TPR, TPX2, TRA2A, TRA2B, TRAF2, TRAP1, TRAPPC4, TRIM23, TRIM25, TRIM26, TRIM28, TRIM43B, TRIM56, TRIO, TRIOBP, TRIP11, TRIP12, TRIP13, TRIP4, TRIP6, TRIR, TRMT112, TRMT1L, TRPS1, TRPT1, TRPV2, TRRAP, TSG101, TSLIG3A, TSLIG3B, TSPYL1, TSPYL2, TSR1, TSR3, TTC1, TTI1, TTI2, TTLL2, TUBA1B, TUBA3C, TUBA4A, TUBAL3, TUBB, TUBB3, TUBB4A, TUBB4B, TUBB8B, TUBG1, TUBGCP2, TUBGCP3, TUFM, TUT1, TUT7, TXLNA, TXN, TXNL4A, U2AF1, U2AF2, U2SURP, UACA, UBA1, UBAP2, UBAP2L, UBB, UBE2A, UBE2I, UBE2M, UBE2N, UBE2S, UBE2T, UBP1, UBQLN1, UBQLN2, UBQLN4, UBR5, UBTF, UBXN7, UCHL5, UFD1, UGDH, UHRF1, UIMC1, UNC13D, UNC45A, UPF1, UPF2, UPF3B, URB1, URB2, URI1, USO1, USP10, USP3, USP34, USP39, USP48, USP7, USP9X, USP9Y, UTP14A, UTP14C, UTP18, UTP20, UTP23, UTP3, UTP4, UTRN, UTS2, VAC14, VAPB, VARS1, VASP, VAT1, VCL, VCP, VEZF1, VIM, VPS18, VPS26A, VPS26C, VPS29, VPS33A, VPS35, VPS39, VPS41, VPS45, VPS4B, VPS51, VPS53, VPS72, VRK1, WAC, WARS1, WASF2, WASHC1, WASHC2A, WASHC3, WASHC4, WASHC5, WBP11, WDHD1, WDR11, WDR12, WDR18, WDR26, WDR3, WDR33, WDR36, WDR43, WDR48, WDR5, WDR55, WDR6, WDR77, WDR82, WIZ, WNK1, WNK3, WRN, XAB2, XPC, XPO1, XPO5, XPO6, XRCC1, XRCC4, XRCC5, XRCC6, XRN1, XRN2, YAF2, YBX1, YBX3, YEATS2, YEATS4, YIF1A, YTHDC2, YTHDF2, YTHDF3, YWHAB, YWHAE, YWHAG, YWHAH, YWHAQ, YWHAZ, YY1, YY2, ZBED1, ZBED5, ZBTB11, ZBTB2, ZBTB24, ZC3H11A, ZC3H14, ZC3H15, ZC3H4, ZC3H7B, ZC3HAV1, ZCCHC4, ZCCHC8, ZFP64, ZFR, ZMYM2, ZMYM3, ZNF148, ZNF207, ZNF326, ZNF598, ZNF622, ZNF668, ZNF717, ZNF830, ZNF837, ZRANB2, ZYX
